Paper: PMC8458708
Source: Rummagene, which extracts columns of genes from supplementary tables. Genes are given as human symbols even where the study used another organism, and not in the table's order.

Column: Data_Sheet_1.XLSX-Pan_cancer-Unnamed_0; Data_Sheet_1.XLSX-BRCA-Unnamed_0; Data_Sheet_1.XLSX-BLCA-Unnamed_0; Data_Sheet_1.XLSX-COAD-Unnamed_0; Data_Sheet_1.XLSX-ESCA-Unnamed_0; and 18 more
Caption: and FGFR1, PDGFRA, or PDGFRB; and between LAG3 and FGFR1 (Supplementary Figure 3 and **Supplementary Data 1**)  Click here for additional data file
Genes (15): CD274, CTLA4, FGFR1, FGFR2, FGFR3, FGFR4, FLT1, FLT4, KDR, KIT, LAG3, PDCD1, PDGFRA, PDGFRB, RET
